Paper: PMC9082853 (part 3 of 4)
Source: Rummagene, which extracts columns of genes from supplementary tables. Genes are given as human symbols even where the study used another organism, and not in the table's order.

Column: 12859_2022_4706_MOESM1_ESM.txt--ensembl_candidate_gene_2
Caption: Pietzner et al. reported **1**  Additional file1. pqtl distances and meta data Pietzner
Genes (1512): CD36, PDGFRA, MPL, GNRH2, COLEC12, KREMEN1, TNR, SELE, HEXB, PRMT3, OLFM1, MAN1A2, IGBP1, FCN1, ASMTL, COL9A1, CCL21, ECI1, APOH, FUT5, CLEC4C, CTSZ, EFS, DDT, CACYBP, PTPN9, ATXN3, TLE5, FAIM, IL9, SERPINH1, SERPINA3, DTYMK, CLPS, CAMK2D, DKK1, RNASE6, IL36R, CADM1, SVEP1, NOG, SPHK1, LILRA4, FGFBP3, SEMA3C, VWA2, ALDH6A1, PLAT, PCOLCE2, NCR1, CELA2A, TNFRSF19, VPREB1, CMBL, MAPK3, SELP, IRAG1, MET, HHIP, PPCS, ROR2, B3GLCT, EVA1C, NRXN3, HTRA1, SLIT2, CD55, PNLIPRP1, PGA3, REG1A, AKR1B1, RPS6KA1, THBS2, KIR2DL3, MTHFS, SHMT1, LEFTY2, MGAT4C, NPNT, STIM1, ADGRE2, DNAJB12, GZMB, GSTM3, AGER, UST, SEMA6B, PLCG2, TNFSF14, A2M, GCA, LILRA2, VNN2, SPP1, CAT, BST1, SLITRK4, LCN1, HSD17B7, LRIG1, NAP1L4, RFK, ITGA2, TXNDC5, EDA, EPHB6, MGAT4B, B4GALNT3, SH3BGRL2, FAM20B, CST5, GRAMD1C, DPT, STC1, DLAT, CD200R1, TMEM190, TNFSF8, DNAJB14, SCARF1, PLEK, TIMD4, PLAU, PSAT1, CD33, LCP1, FLT4, BIN1, CRYGD, NUDCD3, FMOD, LDLRAP1, LY75, FOXJ2, FUT3, ACADVL, ALOX15B, SLAMF6, IDI1, DSC2, ASAH2, CRABP2, BPHL, OVCA2, MATN3, TCN1, CRADD, SEPSECS, PIANP, EGFLAM, PLA2G7, GSTA1, NTNG1, DBNL, PI3, SH3BGRL3, SH2D1A, C1QL1, TMTC4, CD46, CRYBB1, CASS4, INSL5, PCNP, GLIPR2, ERN1, TEC, CBLN1, RNPEP, BTNL8, IDI2, HS3ST3B1, SPINK5, TREM1, CRTAC1, AMBP, ADH7, IMPA1, UPP1, FCMR, PCDH9, FAS, NFASC, CD68, TGM2, GDI2, GLRX2, C5, IL17RD, SH3BP2, CHIT1, AP1G2, APOBEC3G, CD177, FER, GCDH, NPTXR, C4BPB, HGFAC, FCRL1, ISLR2, FHIT, DTD1, CTSE, GDF15, RSU1, ATF6B, ANGPTL1, RMDN1, FSTL3, NQO2, NUDT9, SERPINA9, PTPRJ, HYAL1, LILRA6, MBL2, TXNL4B, C1S, KLRB1, HSPB1, CDNF, FGF2, VTN, RBP1, SPHK2, CHL1, KLKB1, MCF2L, OXT, PLEKHA1, ARPC1B, KYAT3, CLSTN2, PLA2G2A, CD8A, HADH, FABP1, HTN3, ALDH3A1, GFRAL, GSTT2B, DARS2, CETN3, CD5L, MDGA1, GREM1, MVD, PRSS8, WWOX, B4GALT7, UBLCP1, LGMN, BTC, SMPD1, PRKCA, GGH, WFDC1, F9, A4GALT, ARHGAP45, LPO, PSG7, SEZ6L, PLA2G12B, CREB3L4, PREP, TPSAB1, SERPINA5, PDGFRL, PCSK9, CA5B, ABL2, GUSB, PPT1, PPIC, PLTP, LYPD3, CCN3, DNAJC27, ADAMTS5, PF4, OBP2B, DEF6, SFTPD, CHST11, CDHR5, EGFR, SFTPB, CRHBP, TXNDC15, NDST1, HAPLN1, USP8, CFI, SYT11, BDH2, ACY1, PSMB1, PMM1, PLG, EPHA10, MAN1C1, CNTN6, CDH17, LRP11, ANXA5, TAGLN, IL22RA2, DPY30, PDLIM1, ADH4, CKMT2, CTSB, SERPINB1, GNMT, APOM, CRP, BCAT2, PDE4A, PGLYRP3, PGM2, NT5E, LRRTM1, PGLYRP1, MMP9, GSTZ1, RAB22A, MPO, EHBP1, CXCL16, PYGL, FJX1, SCG3, PRDX3, PEAR1, KRT5, ENO3, LRRC4C, UBASH3B, DCTD, LDHA, DSCAM, SORD, MINPP1, APOA4, BPI, EGFL6, FCRLB, THBS4, CNTFR, UGDH, SGK3, GZMK, FAM3D, ISOC1, CERT1, PKDCC, SIGLEC1, SERPINA12, MTHFD2, PDHX, PIK3CB, S100A2, AFM, UROD, FCGR2B, PRPSAP1, LY9, CPOX, ANGPTL3, CCL11, ANGPT2, KLK13, GNPDA1, SLITRK6, PARK7, GLO1, GLCE, COLEC10, AFAP1, CASP3, RGMB, GNPNAT1, CAPG, LYN, PDIA5, LINGO1, AMY2B, BOC, HSF1, IRAK4, VAMP7, GMPR2, B3GAT3, UNC45A, CRISP2, PIP, NMB, MYOC, CSGALNACT2, FGFR3, TGFBR3, SDCBP2, TP53I3, SPOCK3, RTN4IP1, SLITRK5, SYK, TRDMT1, GLT8D2, PSMB4, IL17RA, LEPR, MTIF3, CD200, CPZ, RETN, LGALS2, KIAA2013, STAMBPL1, SRA1, WFIKKN1, IGFBP7, LGALS3BP, ESD, SERPINA1, BTD, CFHR5, MTMR6, YWHAB, PROS1, COCH, CHRDL2, PENK, MANSC1, ADGRF5, TMEM9, ITPKA, ENDOU, SIGLEC9, EPHB1, PILRA, DNER, ERAP1, TNC, F5, EPB41, GLRX, GLTPD2, CROT, S100A7, COLEC11, CTSV, NUDT5, GPC6, PDGFRB, REN, PLXNB3, FBP1, LMAN2L, MAPRE2, RGMA, RNASE1, POMGNT2, TMEM132D, RNASET2, CHRDL1, DPEP1, ZFAND1, COLGALT1, SLPI, CFHR1, KYNU, HS6ST3, MANBA, IL7R, MYZAP, TPST1, TNFSF12, FAM171B, SFRP1, TFF2, LRP4, PDGFC, CNDP1, NT5C2, CTSF, HMOX1, NSF, LBP, ADIPOQ, AARS1, SOD3, SNPH, ENO2, TXNDC12, SNX1, ENTPD5, F2, IDE, ALKBH3, CTSH, AKR1C4, EREG, REG3A, WFIKKN2, BPNT2, OLFM3, SAA4, HEBP1, PRKCSH, B4GALT1, ACVRL1, RARRES1, ARB2A, FBP2, SNUPN, NEK7, HRG, PRTN3, TK2, ZNF385B, MAPK12, TMEM132A, IGFALS, TIRAP, TRIM3, LGALS3, NMRK1, ADAMTSL2, NFU1, PKP2, FASN, PNP, CA3, ATOX1, RIDA, PDGFD, SARS2, PDCD1LG2, CEL, RNASE2, NELL1, GNPTG, SDF2L1, HBZ, TF, GCKR, CLEC1B, CR2, ANXA2, CBL, MAP2K1, VPS26A, CHMP2B, CST3, KIR2DL4, TIMP4, TNFRSF6B, LRP8, ULK3, PON1, COL18A1, CA13, BDNF, LARGE1, ALDOC, NPW, HAVCR2, FCRL6, GALNT16, INHBC, NOTCH1, GBP1, DCTPP1, CREG1, ADAMTS13, MTFR1, ACAA1, C1RL, C6, LIFR, MMP16, SELENOW, LSAMP, DSG2, CRYZ, SMOC1, WARS1, TCN2, GATM, OSMR, NT5C3B, MTHFSD, TMEM132B, OAF, NTN1, PDCD6, MMP19, SIRPA, ESAM, NID1, CD14, SIAE, ERAP2, IL18R1, LCT, NEO1, LILRB2, ACP1, TES, DEFB1, TGM3, SERPINA11, PC, SULT1C2, AMIGO2, PF4V1, CRISPLD2, CYB5A, POFUT1, MTHFD1, CCL22, PSAPL1, PTGFRN, OMG, PPIL1, TFPI, FCN2, PGP, FCGR2A, KLC1, ATRN, NLGN2, KLK14, RNASE3, KIF9, CDKN1B, GP1BA, ECM1, NLGN1, MASP1, COL6A2, UNC5D, VEGFA, MYO6, SIRPB1, ADM2, CRIPTO, F11, EPHA4, POGLUT3, IL33R, CR1, FBLN1, GPX7, B3GNT2, KLK7, PACSIN3, NOTUM, RSPO1, FCRL4, GLRX3, CAPN1, MCEE, CCN5, PRDX1, CTSO, ROBO1, TLR3, CPNE1, LAMC2, GC, TNFAIP3, HJV, DKK3, BOLA3, CXCL1, ERBB3, GPCPD1, LILRA5, MATN2, THSD1, STX7, ARSA, PTK7, CSF2RA, COL10A1, CNTN1, REG3G, AHSG, DNAJC10, APOA5, PRG3, HNRNPAB, C4BPA, A2ML1, HDHD3, LUM, HK2, CPB2, IDH1, DEFA5, HTATIP2, CPXM1, MFNG, DECR2, ASIP, LIPN, C7, MYORG, SHBG, MAN2B2, PLXND1, THG1L, FGL1, PDLIM4, ENPEP, HMG20B, CPB1, GNLY, CFH, IL6ST, ENSA, DARS1, RET, ARHGEF25, GCLM, MAX, LAP3, CST4, NAE1, AIF1L, UNC5B, PCSK1N, TNFRSF1B, CACNA2D3, MTRF1L, IL3RA, GP5, PRSS3, CLN5, PSG5, GHR, MFN2, ENGASE, APOC4, FKBP7, SEMA3E, IL2RB, ADAM23, MAGI2, PRCP, FH, CBR1, SI, NBEAL2, SPATA20, UXS1, ABO, ROR1, PSG4, PAWR, PARVA, PRSS22, SMOC2, IVD, KLK11, FGR, MFAP2, EVL, PCBD1, ALDH3B1, METTL24, FUT2, ADGRG1, FGFR1, GOLM1, GPX4, TCEA2, CRLF1, DCLK1, GMPR, GGPS1, CD40LG, SAR1A, ICOSLG, CHGA, UNC5C, SCUBE3, PTN, FSTL1, TCL1A, TMEM106B, CALCB, RHOC, MAD1L1, PSMD9, CRAT, PECR, TNFAIP6, ELMO1, C8A, GSS, FCN3, HSD17B14, SERPINB8, ADAM22, NDE1, C1QTNF9, DAPK2, SULT1A3, IL15RA, MFSD12, REG4, TWSG1, SELPLG, TAX1BP3, GUK1, IGLL1, IGFBP3, SPINT3, PCYOX1, MMP1, ATP1B2, C1orf198, SPINK4, RPIA, C1QTNF5, PLXNC1, MRC2, PCSK2, COMT, CHKB, KNG1, PIGR, SPOCK2, IBSP, MICB, OTC, IGFLR1, ACOT8, FKBP4, ENPP6, TREM2, SIGLEC6, LIMA1, SIGLEC7, ERO1B, MMP12, TFF3, JMJD1C, IGDCC4, IL5RA, CALCOCO2, PLXDC2, ENPP5, NT5C3A, CD72, CA10, CLMP, DLD, PRXL2A, LRP12, XXYLT1, PDXK, NAGPA, HGF, DNAJC30, FIS1, NAXE, RSPO4, S100A12, KPNA6, CFD, FAM151A, PIP4K2A, IRF3, CNTNAP2, SPARCL1, UROS, ACAT1, ARHGAP25, CNTN4, RAB1A, SNX8, ABLIM3, CYB5R2, NCR3, CPQ, MDK, SAT2, GUCA2B, COL11A2, NPTX2, ACADSB, IL1RN, DPEP2, GLYAT, PDK1, DNPH1, APCS, ALDOB, ENTPD6, GSN, MMP10, REXO2, PROK2, USP15, TNFRSF17, RTN4R, CD48, LANCL1, ART3, KLK10, LGR4, ESS2, VEGFD, PKLR, VEGFC, NPHS2, NUCB1, PCOLCE, RPE, EMILIN3, LECT2, SCARF2, TMEM132C, C1QC, QPCT, NTRK3, WIF1, NME4, NTN4, PDK2, PGLYRP2, CLEC3B, STAT3, POGLUT1, LILRB5, VIT, GPNMB, HAVCR1, IL1R1, ISCU, NRP2, PRSS27, RNASE4, SPINK2, GLUL, TEK, NAGLU, KLB, CD58, BRSK2, TIMP3, FAM177A1, NQO1, ARRB1, ANXA11, AZGP1, RUNX3, VSIR, H6PD, ADI1, CABLES2, DAPP1, MANSC4, SMAP1, PSAP, CPN1, IL18RAP, SECTM1, APMAP, CA11, NADK, SEMA4D, RBP5, AGRN, APOL1, FCRL3, CCNH, MLYCD, QDPR, PSG3, C1QTNF3, DNAJB6, MANF, SMPDL3A, LTF, CCM2, CCL17, GRPEL1, CXCL12, NUDT1, NT5M, SCIN, TSG101, DDC, CA6, PLEKHA7, AP2A2, CTSD, PLOD2, COL15A1, PROC, EDAR, CRELD1, PNLIPRP2, BPIFB1, CD209, ICAM5, PLCG1, NAGK, TMED5, ANKRD27, PIR, RAB6B, POFUT3, AOC1, SERPINB13, AKR1C3, C9, NUDT12, MPPED2, FSTL4, CTSS, ACAN, DLK1, PLXNB2, PLD3, LRRTM4, PTPRU, NEGR1, PPA1, ACP5, CPN2, CHI3L1, QPCTL, EGLN1, FOLR3, IL13RA1, ASL, GNPTAB, CNRIP1, PAM, SEPTIN11, ARL3, SRI, TEPSIN, PHEX, CCDC80, RRAS2, CCDC134, ADA2, ASGR1, APOB, PTGR1, CNN1, UBE2F, PZP, SEMA4A, FAM234B, CARD9, RBM17, CD109, EFEMP1, CPA4, CAMKK1, PRSS2, TGFBI, GP6, APOL3, AMY2A, ST3GAL4, PDCD6IP, MAPK13, IL10RB, CNTN5, VWC2, SNCA, GLA, MAPKAPK2, KLK8, EPHA2, NT5C, XCL2, LGALS9, HPGDS, HSPG2, ACOT13, WNT4, CD300A, EBI3, ANG, CA8, MIA, PPFIA1, BANK1, AKR7A3, SERPINA10, APOC1, ST3GAL6, BCAN, FETUB, SNAP29, SPINK7, POLI, LAG3, ECH1, CDCP1, TAC1, CBR3, POLM, EPHB2, NRP1, CHST9, TSTD1, LGALSL, PRSS57, DBI, NPTX1, SERPINF2, FLRT2, TIE1, SPINK1, NCAN, BCAM, LDHC, PDCD5, RALB, FAHD1, TAPBP, CSF2RB, KIAA1549L, CSF1R, PMVK, B3GALT6, IGFBP1, HDGF, ACE, SFRP4, LGALS8, MX1, SERPINF1, FBLN5, ITIH3, HABP4, RAP1GDS1, PPID, IFNGR2, NDRG3, B3GNT8, GBP2, B4GALT2, CTRB1, GSTP1, SYTL4, ISG15, LRRC15, C2, FAP, NHEJ1, ITPA, MS4A7, EPHA1, NID2, PLXNA1, CNTN2, SPINK6, KCNAB2, CNP, CNPY3, TMEM106A, RGS18, NPL, HIBCH, IDUA, INHBB, SERPINA7, ETFA, SCARA5, CHST15, HP, ECI2, CHST4, GPD1, HLA-DQA2, DHX58, PCSK1, SIRPG, GZMM, VWF, FN1, CHST12, GM2A, MCL1, ANXA4, LRIG3, PIN4, COL6A1, LILRB1, PCSK7, CCN4, PGM1, CLEC11A, CHMP3, FCER2, RTP4, REG1B, PMM2, ALB, GXYLT1, ASPH, ARFIP1, SERPINE1, ACAT2, HGD, RBP7, NMRAL1, CFB, CD163, ZG16B, ADAMTSL1, RARRES2, CDH5, PTPN7, SERPINB5, HAGH, CXCL11, PFKM, PMEL, IFNLR1, GRN, HAPLN4, BTNL9, COL6A3, SEMA5A, NCAM2, ITLN1, FAM3B, ANTXR2, MUC16, CD59, CTRB2, PGLS, SULT2A1, CA1, ARSK, ST3GAL1, NFKB1, RIGI, IL17B, OLA1, ACADM, IL11RA, CCS, SPON1, ITIH4, INPP5B, ACBD7, PATE4, POR, GSR, DUSP28, LRPAP1, ALDH1A1, PLAUR, ASF1A, DNAJB11, PDE3A, VIM, PLXNA4, APOE, MYDGF, GKN2, IL27RA, XRCC4, MST1, CX3CL1, NLGN4X, ROBO2, TLR1, SERPING1, ADH1A, SERPINA4, C8G, ELANE, TPST2, CFL2, TAPBPL, CD300C, CXCL6, MMP7, RSPO3, ALDH2, KLK12, ESM1, SRGN, PJA2, PLA2R1, NANS, CCL25, CRTAM, GPC5, MMP8, EGF, HINT1, CD274, DNAJC17, SPON2, MMAB, FTCD, CCDC126, MMP13, CRNN, VWA1, ACP6, CPM, SLAMF7, FAM20A, APOF, ASRGL1, PSG9, SH3GLB2, IL6R, IL1RAP, LEAP2, MYBPC1, ITIH2, SCUBE1, MZB1, CYB5D2, B4GALT6, HPCAL1, RAB2B, MAPK9, NIT2, PDE5A, PTGES2, STAT6, IFNAR1, PXDN, RAB31, TNFRSF11B, AGFG1, MXRA8, FRZB, ENPP2, SERPINE2, DKKL1, TYRO3, GPC1, AGT, AKR1A1, GFRA1, MXRA7, OLFM2, SWAP70, CHCHD10, STARD5, EFNB1, ENG, CLIC5, GABARAPL2, TREML2, COL2A1, PRKAB1, PEBP1, IL16, RBP4, ABHD10, LILRB3, CD7, CLSTN1, SPINT1, F13B, IGF2R, IGSF8, NTM, MTPAP, KLK3, APOC3, DLL1, ADSS1, TNXB, MFGE8, DLG3, QSOX2, CSRP1, SLFN14, GAA, TAGLN2, LMAN2, SRL, ITIH1, OLFML3, SBDS, EFNA5, HDHD2, AGAP2, APLP2, ALCAM, FAH, NCAM1, RRM2B, PTGR3, MSR1, COMP, SCGB3A1, TNFRSF21, HS6ST1, PRPSAP2, AIF1, AGRP, UBE2C, LYVE1, C1GALT1C1, GRHPR, PLPP6, ENTPD1, BMPER, TTL, APP, CLEC12A, HSD17B10, IFIT3, F10, F7, HSPA1A, MLN, SDSL, DTD2, ENPP7, CHST13, CXCL5, GAS6, FOLH1, ITIH5, HOMER2, NT5DC3, CHAD, DNAJB4, ANXA1, LGALS4, TFF1, BTN3A3, XG, KL, MFAP4, MGAT2, GSTO1, FUT8, CDKAL1, C3, FAM162A, POSTN, PPIE, FLII, HPSE, PHPT1, DLK2, FLRT3, SLITRK3, UCMA, A1BG, NCF1, BCL10, PNKP, ARG2, TFRC, CST7, AKR7A2, FKBP1B, MATN4, IL12RB1, DCBLD2, CEMIP2, SIGLEC12, CBLN4, TESC, CDON, NPPB, OBP2A, BID, CYTL1, SORT1, DCXR, TBCB, SELL, BCHE, IL1R2, DPP7, TMEFF1, GFRA2, FABP2, PTHLH, SH2B3, TRPM1, HSP90B1, KDR, MANEA, ARSB, LYPLAL1, EPHA5, ACYP2, RECQL, TNFAIP8, CBLIF, RAB38, ALAD

Column: 12859_2022_4706_MOESM1_ESM.txt--olink_assay
Caption: Pietzner et al. reported **1**  Additional file1. pqtl distances and meta data Pietzner
Genes (341): MMP10, CRNN, DPEP2, KLB, CCDC80, HEXIM1, SERPINB8, CTSZ, CBL, FCGR2A, AMBP, MYOC, COL18A1, PLTP, CDON, TCN2, CCL25, MRC2, HAVCR1, AOC1, ENPP7, FCER2, DKK3, SPON1, FCGR3B, ARSB, ISLR2, RETN, LGMN, SCARF1, BOC, IGFBP3, CA13, ASAH2, COMP, PILRA, ECE1, LILRA5, OSMR, FABP2, PARK7, P4HB, SULT2A1, DCTN2, ENPP2, CST5, C2, LY75, MET, IDUA, CLEC1B, FOLR3, FETUB, NADK, NID2, IL17RA, HS6ST1, FCRL1, CXCL6, PTX3, TFF3, PEAR1, CTSD, RARRES2, CCL16, CCL14, NRP2, DPP7, VEGFA, SAA4, GP6, TPSAB1, RGMA, LRP11, EDAR, WFIKKN2, ALCAM, DKKL1, ENTPD6, TNR, DPEP1, CD274, TNFRSF11B, ANXA1, CXCL1, LYPD3, FGF2, MATN2, FRZB, CD177, THBS2, TLR3, IL16, RTN4R, PEBP1, CHL1, SIGLEC6, NCF2, EREG, F11, GDF15, SPINK1, SLAMF7, CST3, ROR1, MMP7, CXCL11, CD48, RNASE3, MDGA1, KLK10, EFEMP1, PI3, QPCT, PDGFRB, CCL3, ACVRL1, SMOC1, OPTC, SELL, COCH, SCGB3A1, IL7R, FUT8, CAPG, DNER, MMP12, WIF1, CNTN4, MFGE8, CFHR5, PCOLCE, TNFRSF1B, BTC, NQO2, KLK13, GNLY, IGFBP7, CXCL12, PROK1, NAAA, FCRL3, RSPO3, SNAP29, RSPO1, NPTXR, LYVE1, CD209, SFRP1, ANGPTL3, FGR, IL12B, BCAN, PRCP, NOTCH1, SIGLEC7, TIMP4, SPARCL1, HAVCR2, LHB, IL1R2, KLK11, RIGI, IFNLR1, CCL5, ADGRE2, BCAM, CLSTN1, KIR2DL3, FAM3B, ACAN, PLXNB2, IMPA1, ALDH3A1, PRSS27, REG4, HSP90B1, GBP2, MATN3, TUBGCP5, REN, CD300C, CHIT1, SERPINA12, IGF2R, CCL17, LY9, ACP6, ANG, DLK1, SIRPB1, TNFSF14, ICAM1, CHRDL2, BST1, CNTN1, TRRAP, CD200R1, CXCL5, PRTN3, INHBC, FKBP7, CNDP1, CLEC11A, MAX, THBS4, RGS8, EGF, ENG, CPB1, CDH17, EPHB6, SERPINA5, CD244, CTSH, ESAM, UBE2F, GPC1, PDCD1LG2, LRIG1, CD8A, MIA, IL12RB1, HPGDS, IL1RN, ANXA4, NCAN, REG3A, HGF, KYNU, CCL8, LAG3, ERBB3, PAM, TACSTD2, FCN2, TNC, GLRX, CNTN5, JUN, BID, PROC, FAS, CRTAC1, RARRES1, TIE1, RET, LILRB1, CCL18, MSR1, SPON2, GAS6, CNTNAP2, SMOC2, ANXA11, FSTL3, CCL23, CA6, CLSTN2, HSPG2, CXCL9, CD46, ADAMTS13, EGLN1, ENTPD5, GRN, CDH5, NID1, IL36R, TNXB, PCSK9, SPINT2, CLEC4C, LILRB2, TGFBI, TIMD4, GSTP1, VWC2, REG1A, TREML2, SCARF2, MBL2, GPNMB, FLT4, WFIKKN1, PRDX3, SFTPD, PLAUR, PRDX1, NRP1, SELE, TNFSF12, UNC5C, TPP1, SCARA5, CD58, CD109, NCAM1, LILRB5, SELP, TNFRSF4, CCL7, SPINK5, CDCP1, CDNF, CRISP2, ENO2, CRHBP, PDGFC, MSMB, CCL15, TREM1, FKBP1B, MASP1, CASP3, FAP, VEGFC, CD300LF, IL6R, TEK, QDPR, LEPR, CAMKK1, GFRA2, CTSS, ANGPTL1, FLRT2, APOM, CD33, F7, B4GALT1, ARSA, CPXM1, CHI3L1, IL10RB, CNTN2, FCRL6, MPO, SMPD1, FCRLB, RRM2B

Column: 12859_2022_4706_MOESM1_ESM.txt--updated_symbol
Caption: Pietzner et al. reported **1**  Additional file1. pqtl distances and meta data Pietzner
Genes (1823): RGMB, CHST15, PCBD1, LEPR, CPXM1, ACY1, SLITRK3, IL25, ST3GAL6, LRP8, PDE3A, MAPRE2, MAPKAPK2, TNFSF8, CHIA, MYO6, RAB31, RAB5A, SHBG, GPNMB, ARF4, CHI3L2, TFF2, DCTN2, ISLR2, PSG3, ALDH6A1, PLA2G7, MFAP4, REXO2, FOLH1, DNASE2B, ERBB3, NCR3, RBM24, KLB, ATF6B, COMMD1, NTNG1, BOLA1, ISG15, LYPD3, TXNL4B, TBCE, HIBCH, LGALSL, C1orf115, PTPN9, VIM, RBP4, GZMM, ALDOB, PDCD6, HMOX1, KIR2DL3, RGS8, ASF1A, CAPG, DYRK3, KDR, FCER1A, DCTD, SCARA5, TACSTD2, APCS, VWA1, IMPA1, OPRPN, FCRL5, CFI, LIFR, ATRN, C1orf162, SERPINA7, GLCE, NAPG, TMEM132C, CTNNA2, QPCT, POLM, NRXN3, HPGDS, LINGO1, SH2D1B, AARS1, GSR, ADSS1, APOA4, TLR4, RGS5, MZB1, ENTPD5, BMPER, CKM, KLK3, CRYZ, SPINK7, NUDCD3, NHEJ1, FXR1, CD5L, AK5, UBA2, CYB5D2, TNC, FLRT3, RNASE4, A4GALT, CPM, NLGN4X, AKAP7, GXYLT1, ACOT13, FUT8, LSM4, ITLN1, FRZB, CHI3L1, KLK11, CNTFR, MXRA8, CSF2RA, TNFAIP3, COL9A1, PRKAG1, IFIT3, FAM3B, CCL3, B4GALT7, IVD, CST3, ROR1, LRIG1, GORAB, GP1BA, MCEMP1, ANKRD27, MTHFSD, PDLIM4, LGMN, PABPC4, CLSTN2, CD5, ANGPTL1, C1orf198, KISS1, DDX19A, PPT1, NDE1, PCSK7, DNAJB6, DBI, NPPA, BPI, PRSS22, F2, LHB, GATM, NAP1L4, GGPS1, CD68, ELL, WFDC1, SPINK1, MAN1A2, SEMA6B, B3GALT6, SEMA5A, ADAMTS5, PENK, EIF1B, CXCL12, RSPO4, CADM1, COLEC10, FCRLB, HS6ST1, TFPI, NOTCH1, REG3G, ACP5, LILRB2, GNRH2, IL5RA, ANGPT1, NPW, SFTPB, MPPED2, MFNG, TFF1, SFRP4, FGF2, IL1RN, DDX19B, REG1B, RARRES2, LY9, PRXL2A, CRABP2, EFNA5, OLFM3, PIN4, SPINT1, LAMC2, S100A16, RNF24, CA10, NRP1, LILRA6, CD7, PTX3, WWOX, ACADM, CRADD, RBP1, ART3, NLGN2, CST4, PCYOX1, SRI, SNUPN, PDIA5, GABARAPL2, RAB13, MASP1, SIAE, FAM20A, PTPN7, GUK1, RBM17, EGLN1, RAB1A, F11, RNF13, CD58, PLXNC1, TGM3, NAAA, GLRX, HJV, ADH7, ALPL, ADAM23, PTN, PGLYRP1, LARGE1, RSPO1, POLR1C, ADAMTS4, EPHA5, ENTPD6, ALDOC, CCL8, APCDD1, RSRP1, HPCAL1, FER, CASP3, SERPINB8, CYB561D1, FCN2, PSAT1, HGF, IDI1, ENTPD3, ENGASE, NRP2, PGM2, FCMR, HAVCR2, SOD3, MAN1C1, GCA, LGALS8, TNFRSF17, SCGB3A1, PRG3, MGAT4C, DSG2, CRTAM, MMAB, XRCC4, APOBEC3G, IL27, LY75, GBP2, CRYBB1, FABP2, CA13, PYGL, CFH, CD46, MRC1, PLAT, CD36, TFF3, ENTPD1, B3GNT8, KLK7, FCN1, RIGI, CTSS, ESM1, TNFRSF1B, C6, PDGFRL, CCL4L2, RNPEP, GRPEL1, NDRG3, S100A10, ALKBH3, NUCB1, COL11A2, NT5M, VTN, HSPA1L, MMP1, KIR2DL4, MCF2L, CD14, CTNNB1, PRSS3, DHX58, CCL17, DMKN, OLFM1, APOL1, PEBP1, SH2D1A, YWHAB, COL6A2, CSGALNACT2, IL16, SPON1, KRT5, DTD1, SPP1, FAM162A, C7, KL, HPSE, DCUN1D5, CD164L2, IL12RB1, SMPD1, ECI1, GSTM3, TAPBP, PLD3, GNPTG, IL6ST, UROS, TMEM106A, ACAT2, TNFSF12, SIGLEC6, BTG2, GFRA2, KPNA6, IRF3, ADGRG1, CHL1, COL6A1, TIMP3, GPX7, RNASE2, SLC6A9, AMY2A, TMEM132D, UBD, PCSK1N, FBP1, TSTD1, PXDN, CA8, ADAM30, CLN5, SMOC2, EFNB1, DNAJB11, SH3BP2, CPB1, CTSB, KLC1, FOLR2, METTL24, PMM2, NCAM1, B3GAT3, IDUA, TAPBPL, CCL15, AMIGO2, FN1, UNC5B, LMAN2, CYB5R2, SEMA3E, AZGP1, LY96, KLK14, GSTM4, RAB22A, CHGA, TINAGL1, FAM234B, AKT2, CTSE, CLK2, INHBC, MAPKAPK3, KPNA1, EPHA1, ROR2, CST2, FAHD1, MCL1, BTD, SCUBE1, CHST11, HSD17B7, EIF5A2, ERAP2, PCNP, MMP7, NR5A2, HSF1, HTR6, MAP2K1, PDCD6IP, ADH6, STIM1, NSF, EBI3, SPHK2, GLYAT, LGALS2, LEAP2, LGALS9, MET, GPC1, CTRB1, PRPSAP2, HSPA1A, PLCG2, GSTA1, SPHK1, FAH, BATF3, NCF1, RBP7, IDE, IL17RA, OMG, COLEC11, BDH2, SAA4, RTN4R, TIMD4, FH, FSTL1, PZP, NEGR1, CRELD1, LAMA2, RGS4, GLRX3, PDCD5, SERPINF1, ROS1, VPS26A, SRL, PRDX1, MLF1, NCAM2, WNT3A, P3H1, ACVRL1, DARS1, CNN1, ASH1L, JUN, BRSK2, LCT, SELL, ACBD6, SDF2L1, EFNB3, PALM, KCNA10, HAPLN4, GSS, TNFRSF21, CHRDL2, CCM2, IGFL3, FJX1, CNTN1, DTD2, CD209, ACOT8, CD300LB, ACADSB, DLK1, CCL14, SNPH, OBP2B, NEURL4, VWF, C9, TGFBR3, CCDC126, TBCB, CNDP1, PLXNB2, RSPO3, ANGPTL3, PLOD2, PLXNB3, NMRAL1, GLUL, ABO, CDKN2C, CD177, FHIT, FOXM1, SIGLEC14, DCLK1, CSRP1, APOF, MTPAP, IGSF8, FSTL4, PREP, WIF1, PCDH9, MPZ, UBLCP1, ALCAM, EVA1C, LIPN, ARSB, TYRO3, PNLIPRP1, NDUFB4, VEGFC, NAGK, CLEC11A, BCAM, GPD1L, ITIH3, NADK, PPID, TNFRSF18, C8G, RGS18, FAM177A1, A2ML1, ELANE, CERT1, CHMP2B, TEC, ARHGAP25, EDA, USP8, NUDT2, CPN2, CP, F5, ACAA1, LGALS4, CBLN1, MMP14, MX1, AGA, HGD, DRAXIN, SETD2, MAD1L1, PSMA5, INPP5B, EIF1AD, KLK12, HNRNPAB, HLA-DQA2, OAF, NEO1, RFK, CCL7, GSTM1, PRDM1, FSTL3, SAA1, ABHD10, CD163, APOB, BCL10, ADA2, MSR1, TMEM9, ISOC1, BPHL, EPHA10, STAMBPL1, DARS2, NEK7, OTC, TRDMT1, DKKL1, SUMF1, ASAH2, ANGPT2, SULT2A1, FTCD, HINT1, FAIM, DNAJC27, GRB7, ADH5, LILRB3, PSG4, GNLY, TES, ACYP2, CTSF, CUL9, PRSS27, SLC22A16, LPO, IGLL1, RAB6B, HSP90B1, RHOC, DDC, ADM2, IGFLR1, FASN, LYVE1, GBP6, CD33, EFS, IMPDH2, HP, CPQ, ENPEP, FGG, APMAP, PSG7, P4HB, DLD, STAT3, BTLA, DSCAM, LGALS3, TSG101, PPIE, FLII, GCKR, GFRAL, VSIR, KYAT3, RAB27A, IL1B, LDLRAP1, LYN, CAPN1, MRC2, NID2, ACADVL, CXCL11, PLG, MMP16, HDHD3, CBR3, LEFTY2, MYBPC1, FCRL3, GFAP, HEXB, IL12B, REN, PPP1R2, BPIFB1, TNXB, TREML2, DPY30, MPZL1, CALCB, APP, F9, DAPK2, FCRL6, TPP1, LRP4, TREM1, GRN, MAX, ASRGL1, SLAMF6, MXRA7, UBE2E1, RNASE6, FCGR3B, PPM1L, CA5B, ZG16B, ITGA2, SDSL, MGP, NTRK3, TOR1AIP1, HSPB1, BOLA3, NUDT1, GLRX2, IDH1, GCDH, CSMD2, HSD17B10, MSMP, GSTP1, EREG, CD300C, ARB2A, TNFRSF6B, SELP, POR, C1RL, GDI2, BCAT2, THSD1, TARDBP, ADAM22, OPCML, DNER, TWSG1, FIS1, HSD17B14, SEMA3C, ITPA, UXS1, UFC1, TOM1L2, IL6R, CDNF, YARS1, PMEL, TLR3, PCOLCE, VEGFD, MCEE, CA11, VCAM1, TPST2, FCGR2A, FAS, GLO1, KLK6, FBP2, SIGLEC9, NANS, ANXA2, FKBP7, PLXND1, PDGFC, IL17RD, PRDX3, COL6A3, SDCBP2, GP5, ADI1, POGLUT3, IL7R, VAMP7, FOLR3, ENSA, CPNE1, CMBL, HOMER2, C17orf78, B4GALT6, PFKM, ESS2, SNX8, ENPP7, DUSP28, CDKN1B, ELMO1, HMG20B, SLITRK5, RIDA, WARS1, SERPINE1, PSMB4, ALPP, DEF6, GIP, PRPSAP1, NPL, COLGALT1, SERPINH1, MICA, CRNN, GALNT16, CDHR5, OSMR, IL1R1, DAPP1, NQO2, SNX7, DDT, CAMK2D, ADH4, MBL2, KIAA0040, PPP1R14A, ST6GALNAC3, RABIF, NCF2, SIGLEC7, SCUBE3, C1QTNF3, TF, ITIH1, CHMP3, CPOX, AK4, BCAN, NPNT, PYCR2, GP6, ROBO2, LILRB1, DCUN1D1, IGFBP1, IL20RA, PPFIA1, CDH17, SCARF2, FSHB, PDGFD, KYNU, AGAP2, FGL1, ALDH5A1, LRRTM1, PLAU, LYPLAL1, CST1, NT5E, CXCL6, NME4, TGFBI, NTN1, UTS2, SIRT3, CCN5, DNAJB12, ALDH2, COL1A1, TMEM106B, CELA2A, TK2, KNG1, RPE, BTC, NAE1, ARG2, REG1A, SERPINA11, EPHB2, IAPP, COL18A1, POGLUT1, PIP4K2A, CCS, C1QTNF1, SPATA20, CRISP2, SIGLEC5, MPO, TFRC, PLXDC2, HDGF, COCH, SFTPD, TNFSF14, NAGPA, CLMP, KIAA2013, PGLYRP3, CTSH, TNFRSF4, MTHFD2, CHIT1, SAA2, PBRM1, MPL, PLTP, MMP3, SERPINF2, NT5C3A, APOA5, PNPLA2, VNN2, SIRPG, KIR2DL1, HEXIM2, LMOD1, NCR1, PDHX, PRND, CA6, SERPING1, MAPK3, PF4, UBE2F, MANEA, SCIN, UBE2T, LECT2, ENDOU, CTSK, CBL, PLEKHA1, UPP1, DPEP2, CA3, RHOA, CDON, SRGN, PNKP, STX7, LMAN2L, NRAS, MANSC1, MAP1LC3B, REG4, CXCL1, SHMT1, SEMA3G, SIGLEC1, GSTZ1, ARPC1B, MYSM1, LTF, CTSV, FGFR3, VARS1, TRIM3, CCL18, IFNGR2, CA1, CHAD, CLPS, CNTNAP2, GCLM, S100A14, GPC6, ADPRS, EPHA2, FAP, SPINK5, SPINK4, KLRB1, WFIKKN2, AIF1, CD55, KLKB1, B4GALT2, SFRP1, SLIT2, SERPINA5, CPB2, BCHE, GBP1, CARD9, CPZ, NTN4, THG1L, PARVA, CFHR4, GSTA4, MST1, ADGRF5, F3, NELL2, LRRC4C, KIAA0319L, ECI2, CFB, SLC35G2, SIGLEC12, FAM20B, YBX2, CD72, NT5C, KIAA1549L, NT5DC3, GOLM1, RAB7B, DEFB113, ULBP2, EGFL6, BTNL9, ECE1, SERPINB1, C1S, RAF1, MAPK12, AKR1A1, HBZ, KAZALD1, LRFN1, UGT1A6, MFAP2, TXNDC15, SMOC1, PLA2G12B, SEMA4D, NT5C3B, APOE, MVD, CKMT2, NELL1, ESD, PPP3CA, SMAP1, FKBP1B, ART4, TLR1, RNASET2, PLCG1, RTN4IP1, TCN1, FABP1, ACAT1, NLGN1, RPS3, ARL6, CFD, PTGDS, SLITRK4, IRAG1, PIP, UBE2C, SF3B4, SCMH1, PDGFRB, DPEP1, IL1R2, PPM1D, FAM3D, LGR4, CD274, FCGR3A, GMPS, LILRA5, PTGR1, TTL, ASIP, MFGE8, SELE, ZFAND1, CBLN4, AKR7A2, SEMA4A, CROT, LILRA4, ABHD14A, LRP11, HHIP, THBS2, APOC1, LGALS3BP, PPIC, DNAJC17, HOPX, CD48, LRPAP1, ACP6, TTC9B, GLA, IL36R, IL11RA, MMP12, GSN, KPNA2, PF4V1, A1BG, ARSK, HRG, FUT3, COMT, CHFR, SNCA, PGAM1, PRKCI, SYT11, TAGLN2, CHST4, OPTC, IFNLR1, CRYGD, CRLF1, NMB, ENG, CACYBP, LRP12, CALCOCO2, SCARF1, LDHC, TIE1, PRKCSH, ACE, PIK3CA, CHST12, CBLIF, AKR7A3, OLA1, SPINK2, CLEC3B, IL22RA2, COLEC12, CETN3, HSPA6, MMP10, ISCU, NMRK1, LBP, RRAS2, DECR2, FBLN5, RAD51D, KLK13, CX3CL1, MTHFD1, MLN, CNPY3, EXTL2, OLFM2, ITIH4, PLA2G2A, STARD5, SEMA6C, FCRL4, SMPDL3A, C3orf18, AGT, ESAM, DCTPP1, SERPINA1, RARRES1, MMP19, IBSP, CCN3, SLITRK6, MMP9, MYOC, PLD5, MUC1, TREM2, PPA1, PPCS, WNT5A, TAGLN, AGRP, NUDT9, CHKB, IL23R, NUP210L, SIRPA, DCXR, PTPRU, EPHB6, PSMB1, CRTAC1, HAVCR1, C1orf185, CAMKK1, EPHB1, VEGFA, HS3ST3B1, TLE5, RPS10, CD8A, IGF2R, TNFRSF9, EPB41, DSC2, PSG9, TGFB2, CNTN5, PMVK, CTRB2, PAWR, TMEM132A, PDE5A, ICAM1, GSTO1, ALPG, PKDCC, ENPP2, SERPINB13, SAR1A, ENPP6, CFHR1, ERO1B, SORD, LRRC15, CRISPLD2, ADGRE2, PNLIPRP2, PLEKHA7, CDH5, SERPINA3, ADIPOQ, CACNA2D3, FLT3LG, TGM2, LUM, DEFA5, S100A12, CSF1R, STAT6, IL1RAP, ANG, SGK3, MATN3, IL23A, GPD1, CEMIP2, PROK1, VIT, MIA, DHX9, IL18R1, SH3GLB2, CDCP1, CD1A, C1QC, ATXN3, BMP10, FGR, C4BPA, PGP, ICOSLG, APOD, POFUT1, ST3GAL1, GAS6, TNFRSF8, MANBA, AGFG1, POFUT3, DLL1, BIN1, SRA1, FKBP4, ASPH, DNAJC19, MDGA2, FAM151A, F13B, MTHFS, CTSZ, PSAP, BPNT1, GPC5, CR2, REG3A, MATN4, UTS2R, GPCPD1, USP15, CST7, POLI, APLP2, FLT4, TPST1, PGLS, NOG, COMP, F10, IL18RAP, CCL22, HK2, SARS2, ARRB1, SAT2, HEXIM1, XG, SWAP70, C1QL1, PROK2, STC1, EFCAB14, MICB, LCP1, PRTN3, C5, GC, ALDH3B1, ASGR1, A4GNT, ASL, NPTXR, DLG3, C2, PTK7, PDLIM1, PEAR1, CCDC134, AGRN, GDF15, PIGR, COL15A1, GRAMD1C, PRCP, DNAJB4, PDCD1LG2, UBASH3B, PAM, FETUB, ARHGAP45, PROS1, CCDC50, HYAL1, COL2A1, COL10A1, BTNL8, VAMP4, CBR1, ROBO1, TXNIP, BPNT2, UCMA, EHBP1, CLEC1B, ULK3, MMP8, SV2A, HSPG2, RRM2B, RPS6KA1, ABLIM3, UGT1A8, POSTN, INA, NUDT12, EGFR, SYNCRIP, GHR, AGER, SCG3, APOA2, ECM1, EFEMP1, CYB5A, APOH, ITIH2, RMDN1, AMY2B, B3GNT2, CNP, TCL1A, HABP4, CCDC80, TIRAP, SVEP1, JTB, LILRB5, NFU1, HTRA1, RAET1G, IL33R, SLAMF7, HTATIP2, CRP, RET, SLPI, PECR, SERPINA10, RRAGC, UNC5C, ANTXR2, C1QTNF9, DNPH1, AKR1B1, SYTL4, HTN3, CREB3L4, TP53I11, ENO2, RHOB, CCL25, C1GALT1C1, KLK10, RAP1GDS1, MTRF1L, LAMC1, DKK3, PC, LDHA, PPIL1, TIMP4, IGSF3, ALDH1A1, VWC2, PRSS2, FGFBP3, PGLYRP2, TAC1, EMC1, WFIKKN1, PTPRJ, IGFALS, TEK, ACBD7, PNP, MTIF3, KCNMB3, CD300LF, CLEC4C, SPOCK3, ANXA5, IFNAR1, SERPINA4, CFHR2, IGFBP7, SPOCK2, THBS4, FLRT2, RNASE3, CAT, NQO1, PDXK, ARL3, SYTL1, DGKB, GREM2, IL15RA, LRIG3, CNRIP1, CCL21, GSK3B, ADAMTS13, CREG1, AKR1C3, EVL, S100A2, CCL23, CRIPTO, MST1R, MDK, AFM, GAA, MYDGF, KLHL12, FBLN1, GUSB, ACP1, MAPK13, MINPP1, GM2A, CD200R1, PROC, NTM, TCN2, MRAS, CHRDL1, TXNDC12, PATE4, UROD, SERPINE2, ENPP5, FCER2, UGDH, CRAT, SPACA3, NAXE, AMBP, SNAP29, NMNAT1, TMEM87B, IGFBP3, ASPN, SERAC1, SEPSECS, MYORG, TIGIT, CD47, SNX1, FANK1, POMGNT2, EMILIN3, INSL5, IL27RA, CXCL9, PCSK1, HAPLN1, GZMB, ECH1, DTYMK, GMPR, DPP7, MAPK9, PLA2R1, DNAJB14, TNFRSF11B, SERPINA9, BET1L, ERAP1, CD200, TEPSIN, ANXA11, SEZ6L, CST5, CD59, QDPR, PHPT1, ITPKA, PACSIN3, ENO3, CFL2, RPN1, SYK, UST, DNAJC10, YEATS4, SOD2, BTN3A3, CLIC5, KLK8, PHEX, MGAT4B, CXCL16, TAX1BP3, ETFA, APOL3, CCL11, CD244, MAGI2, PCOLCE2, SPINT3, ARSA, CYB5R1, RETN, PLXNA1, ASMTL, IL13RA1, AP2A2, BST1, SELENOW, RECQL, NISCH, IDI2, RGMA, MTMR6, BID, LCN1, RNASE1, DKK4, BDNF, TPSAB1, MUC16, FGFR1, CLSTN1, PKLR, PRSS8, IER3, CAMP, NCAN, ALDH3A1, PKP2, DLK2, SFN, STAP1, BOC, NPTX1, PTGR3, FAM171B, CCN4, VWA2, CABLES2, ACAN, MDGA1, FUT5, CXCL5, CD300A, IL10RB, APOC3, NT5C2, GNPNAT1, LSAMP, CSF2RB, PCSK2, QSOX2, ITIH5, PIR, SNX4, MGAT2, C1QTNF5, MANF, PDGFRA, HS6ST3, ARHGEF25, NPPB, TNFRSF19, FOXJ2, IRAK4, EDAR, PLAUR, HADH, ADAMTSL1, GZMK, TNR, GALNT2, DBNL, LYZ, SELPLG, CASS4, LANCL1, ARFIP1, FCGR2B, IGDCC4, SPON2, OVCA2, GGH, PTHLH, MYZAP, C3, TMEM190, CCNH, EVA1B, SBDS, EIF4A2, LAP3, ICAM4, ATOX1, NDST1, GSTT2B, MLYCD, CD109, SIRPB1, CPA4, IL17B, CLCA1, AIDA, PCSK9, SH3BGRL2, NPTX2, BMP8B, CAV3, SPARCL1, XXYLT1, SPDEF, TMEFF1, RPA2, AOC1, CYTL1, NFASC, PLXNA4, HDHD2, CLEC12A, JPT1, ADH1A, CRHBP, HEBP1, DEFB1, FBL, SULT1C2, ATP1B2, QPCTL, TMEM132B, GNMT, PMM1, S100A7, KCNAB2, CNTN4, RBP5, DTX3L, CHCHD10, PDE4A, APPL1, MAN2B2, SPINK6, GLTPD2, RAB2B, GRHPR, PSG5, CST6, AIF1L, PRMT3, TP53I3, FMOD, EGFLAM, APOM, PDK1, ATF6, INHBB, SH3BGRL3, LIMA1, ALOX15B, SERPINB5, MANSC4, RALB, LRRN1, LAG3, DNAJC30, GLIPR2, PSMD9, TCEA2, NOTCH2, SEPTIN11, B4GALT1, CHST9, NUDT5, RPIA, CR1, FCN3, UNC5D, H6PD, PARK7, GREM1, TCP11, ADAMTSL2, KREMEN1, CCL5, SEC22A, AHSG, CTSD, MSMB, SLC26A11, TNFSF18, SERPINA12, CD40LG, BPTF, IGBP1, MMP13, GFRA1, PIANP, MTFR1, PILRA, PTGFRN, IL9, CCN1, ERN1, NOTUM, CNTN2, EPHA4, SDC3, PRKCA, UNC45A, NAGLU, SDF2, SHANK3, AP1G2, DPT, MYOM3, SCO2, LAD1, PRSS57, A2M, IL2RB, TMEM52, C1R, NFKB1, PGM1, SECTM1, LILRA2, GKN2, OGN, HGFAC, PLA2G5, SULT1A3, PSAPL1, NID1, HAGH, SPINT2, IHH, GMPR2, IL3RA, PDZK1, GNPDA1, MATN2, TNFAIP6, EGF, B3GLCT, TESC, TXNDC5, TNFAIP8, CTSO, RTP4, ALAD, OLFML3, PTGES2, XCL2, ELAPOR1, OXT, PNPO, PI3, CCL16, DKK1, DIRAS3, PLEK, AKR1C4, FCRL1, ANXA4, LRRTM4, CEL, PDK2, ABL2, GUCA2B, SULT2B1, CFHR5, KCNN1, NIT2, ANXA1, DHX8, ICAM5, F7
